Gene lists read by software from the paper's tables and supplementary files (Rummagene). Names were converted to human gene symbols, whatever the organism studied; row order is not kept.

Genes (5): ALDH1A1, CD44, KIT, MYC, PROM1
Column: ijms-20-05370.nxml--Unnamed_0
Caption: and also to what extent and how TIC markers influence metabolism or vice versa. **Table 1**  Overview of references on tumor-initiating cell (TIC) markers and associated metabolism. Numbers indicate references in the reference list which suggest an association between the indicated TIC marker and a metabolic phenotype. Abbreviations in brackets after each reference indicate the type of cancer in the studyCD44CD117CD133ALDH1MYCNanogOct4

Paper: PMC6862122
